Paper: PMC8164634
Source: Rummagene, which extracts columns of genes from supplementary tables. Genes are given as human symbols even where the study used another organism, and not in the table's order.

Column: 41420_2021_508_MOESM6_ESM.xlsx-Sheet1-Supplementary_Table_1_Primer_sequences_for_qRT-PCR
Caption: Total RNAs were extracted using RNAiso Plus (9**1**)  Supplementary Table 1
Genes (22): ENO1 ETV4 PFKL ETV5 POU5F1 ALDOA PKM LDHA PGK1 PGM1 PFKFB3 SLC2A4 PDK1 ENO2 GLI1 SLC2A1 CXCR4 GAPDH HK2 ETV1 GPI NANOG
